Paper: PMC7790405
Gene lists read by software from the paper's tables and supplementary files (Rummagene). Names were converted to human gene symbols, whatever the organism studied; row order is not kept.

Column: ppat.1009097.s020.xlsx-All_results_MPA_CAPRISA-Unnamed_1
Caption: more pronounced in LD women when stratified by MPA levels relative to non-LD women (**S1 Data**)  All proteome data and MPA results.(XLSX)  Click here for additional data file
Genes (556): TPRG1, CASP14, H3-4, TYMP, KRT14, TMPRSS11D, ARPC4, RPS11, KRT1, PGM2, S100A9, CAMP, CTSD, HEBP2, RAB2A, RPLP2, LDHA, PSME1, CTSB, RPS3A, WDR1, AGT, CD59, YWHAQ, IGLL5, KRT16, KRT3, TRIM29, PDIA4, PPIA, FABP5, ELANE, CMPK1, LAP3, MVP, PIP, CP, EZR, FGB, CTNNA1, HRG, PLIN3, GBP6, C1orf116, RPN1, RAB7A, ARHGDIB, PRDX5, PKP1, HNRNPA3, LMNB1, SEMG2, IL1RN, GLOD4, ARPC2, CA2, ITIH2, S100P, KRT17, PSCA, DMBT1, DSG1, CANX, GOT1, PSPH, SEPTIN7, CTNND1, TAGLN2, PSMA5, FLG2, HBD, ARHGDIA, SERPINA3, PSMB6, TMPRSS11E, NPEPPS, HSP90AA1, NME1, CDC37, SPINT1, IVL, ATRN, PSMA2, FGA, TGM1, KNG1, BPIFB1, S100A6, TPM3, ATP5F1A, PSMA3, RACK1, CFB, BLVRB, CTSV, EIF4A1, ANXA5, C9, HADHB, RPL7, NPC2, SERBP1, MARCKS, PDIA3, PAEP, LYZ, CALML3, PDLIM2, RPS12, HNRNPU, AKR1B10, ACO2, EIF5B, SLK, ATP5F1B, HSPA5, LMNA, APOH, HMGB1, KRT4, HBA1, AKR1A1, TXNDC17, TCP1, GPX3, HSPD1, OLFM4, ACTN4, SERPINB1, PHGDH, SULT2B1, ENO1, A2M, IL36A, ARHGAP1, STX7, P4HB, C8A, KRT15, SPTBN1, SCEL, FLNA, SPTBN2, ARF4, CILP, PZP, GDI2, UQCRC1, ZNF185, PPP1R13L, PPP2R1A, PADI1, SACK1H, ALB, CAPZB, TOM1, EFHD2, PSMA7, CRYAB, KRT6C, SOD1, HBB, ATP2A2, SERPIND1, HP, PCBP1, UBA1, S100A16, EPS8L2, CALR, ANXA11, VCP, APOE, TPI1, TWF1, HSPA9, MUC5AC, ALDH7A1, C3, CLU, ORM2, ITGAM, CTSG, SERPINB10, RAB1A, CRNN, ANXA3, ANXA7, KRT9, S100A13, AHSG, BASP1, VCL, LGALS7, PI3, PGK1, LCP1, EEF1B2, UBE2V1, HPX, IQGAP1, TJP1, RAD23B, SPINK5, GSS, KPNB1, HSP90B1, EIF3C, PSMB1, KRT78, IMPA1, ME1, HSP90AB1, LCN2, LRG1, CSTA, KRT8, MYH14, IL18, EEF1D, KLK6, PRDX1, ANXA2, TF, KLK13, ECM1, G6PD, CAPNS1, DSC1, PKP3, TPD52L2, ACTR2, CAST, CAT, WFDC2, CSTB, QSOX1, EEA1, SERPINB2, ENSA, HNRNPK, C4B, NHERF1, LGALS3BP, HSPE1, MYH9, VTN, PSMA4, GAPDH, SPRR3, CALML5, TXN, CDC42, CCT4, ACP3, APOA4, TPD52, MYL6, DBI, POF1B, NDRG1, SERPINB5, YWHAB, RPL12, NAGK, CLTC, SRSF3, PADI4, PRKCSH, UQCRC2, RPL6, COL1A2, PYGL, APOA1, KRT2, GSN, LDHB, RPSA, PSMA6, NUDT5, GSTP1, PDLIM5, APOB, RETN, ALOX12, AHCY, TUBB, HDGF, HPR, RPS4X, SPRR2F, CA1, SRSF1, AMBP, YWHAG, F2, GPI, SERPINB4, RPS9, VIM, PGAM1, ARPC5, PIGR, TP53I3, NSFL1C, GOT2, TLN1, FLG, PPIB, CLIC3, HNRNPM, BAG3, ITIH1, CAPN1, PPA1, SPRR1B, PRDX2, CLCA4, H4C1, HMOX1, NAPRT, CAPZA1, TXNL1, LTA4H, USO1, YWHAZ, BCAS1, PSMD2, KRT18, PSMC2, RPTN, MPO, GRN, MANF, C4BPA, C7, NIBAN2, SPRR1A, HARS1, S100A10, FDPS, PRDX6, TUBA4A, PLBD1, CTNNB1, MMP8, C6orf132, APEH, FGG, ANXA4, S100A12, CRABP2, LTF, PRSS27, ORM1, PLS3, MAB21L4, LYPD3, AK2, IDH1, SLC4A1, TKT, CBR1, FN1, CCT7, NPM1, CLIC1, TALDO1, PSMA1, RAB25, PEBP1, BLMH, CAPG, LSP1, KRT19, MDH1, GGCT, HMGB2, EPS8L1, PLEC, CLTB, SERPINF1, S100A8, SUB1, APOD, PGM1, AFM, EIF6, CFL1, PDIA6, FCGBP, RPL7A, TPT1, PSAP, SRSF2, ITGB2, CD55, S100A11, CLIP1, YWHAE, EIF4G1, PSMB5, ALDOC, SEMG1, CCDC6, NT5C2, FUBP1, SERPINC1, PFN1, DYNC1H1, ERP29, TGM3, RRBP1, ACTB, EVPL, HSD17B4, ANXA1, PARK7, SERPINB13, MDH2, LRRFIP1, CAPN2, EIF2S1, A1BG, CKAP4, PPL, UGP2, PGD, MUC5B, DSC3, CDH1, S100A14, AMY1A, SERPINB12, CD177, FSCN1, TTLL12, KRT80, AZGP1, EEF1G, RNH1, CDA, PLG, SERPINB8, SH3BGRL3, PKM, SELENBP1, TJP2, KRT77, HMGCS1, CEACAM5, LRRC59, HSPA8, PNP, STIP1, CLEC3B, RPS2, MSN, LGALS3, NCCRP1, EPPK1, CFI, S100A7, HSPA1A, EEF2, NUCLEOLIN, FLNB, JCHAIN, ALDH9A1, PYGB, GLUL, BICDL2, H1-5, ITIH4, SLPI, LAD1, DECR1, FASN, FBLN1, SPTAN1, CFH, YWHAH, CAPNS2, AHNAK2, NAMPT, CD5L, DDB1, CALM1, CNOT12, RPS3, A2ML1, CRISP3, KLK10, HSPB1, C5, GSTO1, KRT6A, PGLS, SERPING1, MMP9, TTR, VAT1, SERPINA1, MUC6, HNRNPA2B1, SBSN, CYCS, LMO7, JUP, SERPINF2, DNAJB1, KRT6B, RAB14, IDH2, PA2G4, CAP1, RPLP0, KRT10, PAFAH1B1, MUC16, SFN, TPM4, PRDX4, TBCA, CCT8, MAP4, GC, ENDOU, TUFM, ACTR3, CPM, DSP, HSPA4, CS, SERPINB3, DSC2, UGDH, SH3BGRL, ACTN1, ALDOA, KRT5, IL36G, CORO1A, PDCD6IP, SPRR2A, GDI1, EWSR1, RPL10A, GSR, CKMT1A, DSG3, DPP3, ERO1A, AHNAK, COPA, KRT13
